Paper: PMC10935709
Source: Rummagene, which extracts columns of genes from supplementary tables. Genes are given as human symbols even where the study used another organism, and not in the table's order.

Column: SC-015-D3SC06707F.nxml--Unnamed_1
Genes (6): PLEKHM1, C3, CPA1, C4A, C2, C5
